Paper: PMC13531678
Source: Rummagene, which extracts columns of genes from supplementary tables. Genes are given as human symbols even where the study used another organism, and not in the table's order.

Column: ijbms-29-7-1052-s001.pdf-0-Age_at_diagnosis_59_16
Genes (32): BTBD7 CD44 CREBBP CUL3 ELAVL1 FERMT2 FOXJ2 FOXN3 GAB2 HDAC4 HSP90AA1 IFT88 ITCH KDM5A KLF6 LETMD1 MAGEC2 MAP3K4 MAP4K4 PKD1 ROCK1 SIRT1 SMC1A TCF3 TGFBR3 TIMP2 TP53BP1 TYRO3 UBE3C VIM XRN2 YPEL3

Column: ijbms-29-7-1052-s001.pdf-0-TNM_staging
Genes (31): ABCB1 CD82 CDC42 EED ESR1 EZR FAS FKBP5 GRN HDAC9 HIPK2 HMOX1 JAK2 LASP1 LGALS1 MMP9 NR1H3 NUCB2 OSM PLAUR PRKCQ PTGS2 RASSF1 RHOA RNH1 RUNX3 SCIN TCF7 TNC TP73 XBP1

Column: ijbms-29-7-1052-s001.pdf-0-Unnamed_0
Genes (34): AURKA BIRC5 BRCA1 CBY1 DVL2 E2F1 EIF3I ENO1 EPHA8 GEMIN2 GSK3B HMGB3 JARID2 KDM1A MBD3 MTA3 MTHFD2 MYBL2 NEDD4L NOX1 PAG1 PEBP1 PFN2 RASAL2 SALL4 SENP1 SNAI2 SREBF1 SRI TACC3 TRPC5 TXN2 UIMC1 YBX1

Column: ijbms-29-7-1052-s001.pdf-0-Gender
Genes (34): ALDOB ALK AMHR2 ANG APBB1 CBR1 CDKL2 CDX2 CPEB1 EGF EPHA8 F2 FSHR GJB1 GRIN1 HIPK2 HNF4A HOXB7 HRG LMNA MET MICA MUC2 NR1I2 PAX2 PEBP1 PLA2G4A RBP2 SIRT3 SKP1 SPZ1 SREBF1 TFDP3 TLE1

Column: ijbms-29-7-1052-s001.pdf-0-Unnamed_2
Genes (35): ALX4 CARD10 CDK14 CRMP1 DKK3 EHD2 FBLN1 FGFR1 FHL1 FOXC1 FSCN1 GLI2 HGF HSPA5 IGF1 ITGA6 LTBP1 MCAM MGLL MMP11 MMP2 MRC2 NOTCH3 NRP1 NTN4 NUAK1 PAX2 PDE4A ST6GAL1 TEAD2 TGFB2 TIMP3 TNS1 VCAN WWTR1

Column: ijbms-29-7-1052-s001.pdf-1-MZF1
Genes (45): BIRC2 CEP164 CIRBP CREB1 CRKL DDX5 DICER1 DLX4 EEF1D ELK3 EP300 EPB41L5 ERBIN FBXW7 FMR1 GLS GOLPH3 HDAC5 ING4 KAT2B KAT8 KDM3A MAPK1 MAPK8 MMD NANOG NRP2 PGRMC1 PITPNM1 PLS3 QKI RPS6KB1 SMC3 SMURF2 SNW1 STIM2 STK11 SUFU TAB1 TGFBR1 TRIM37 TSC2 UBR5 YY1 ZMYND8

Column: ijbms-29-7-1052-s001.pdf-1-CTSZ
Genes (46): ABCC3 ABCG2 AQP9 BCL6 CAPZA1 CBLB CCL2 CCL20 CCL22 CCND2 CCR6 CD274 CDKN1B CLU CSK CXCL12 EGR1 EHD1 FGF1 FN1 GATA3 ID2 IL23A IL4 JAK3 KCNN4 MYB MYL2 NAMPT NFKB1 NHERF1 NR5A2 OPRM1 PARD6A PIK3R3 PIM2 POMC PRDX1 PTPN6 SERPINE1 SOD2 ST8SIA1 STAT1 TNFSF11 VDR WNT5B

Column: ijbms-29-7-1052-s001.pdf-1-LAMA1
Genes (46): AKT2 ARMC8 AXIN1 CAPNS1 CCND1 CKS2 DNMT1 ECT2 EIF2S1 EIF4G1 EIF5A ELK1 ERF EZH2 FOXM1 GAPDH GLO1 GMNN GPI GSK3A HDAC1 HTN1 INPP4B KDM5B KHDRBS1 LIN28A LMNB1 MAD2L2 MAPK14 MEF2D MET NUCLEOLIN ONECUT2 PAK4 PIN1 PPARGC1A PPP1R8 PRMT1 PSME3 RNF8 SRF TBX2 TIMELESS TRAP1 TRIM28 TRIM62

Column: ijbms-29-7-1052-s001.pdf-1-PDGFB
Genes (46): ACTA2 ACVR1 AHR ARHGEF2 BRF2 CAV1 CEMIP CRYAB DKK1 DLX2 EFEMP1 ENG EPAS1 ERRFI1 FGF9 FLT1 GLI1 HAND1 HBEGF HIF1A HOXA13 JAG1 KRT18 LHX2 LOX LOXL3 MDK NDRG1 NKX3-2 PAK5 PDGFRB POPDC1 PRRX1 PTN PTPRZ1 RGCC SALL1 SMAD7 SPARC TGFB1 TIMP1 TJP1 TLE4 TRPS1 WNT5A WNT6

Column: ijbms-29-7-1052-s001.pdf-1-CA9
Genes (46): ACKR4 ALDOB BHLHE40 CDKN1A CRP EGLN3 ELF5 EPCAM EPHA4 EPO F3 FHL2 FOXA1 FOXA2 FOXN1 GDF15 HES1 HOOK1 HRG ID1 IL17A IL22 IRF6 ITGB4 ITGB6 KRT17 KRT7 LYPD3 MDM2 MMP8 MSX2 OVOL2 PEBP4 RAC1 RAF1 RBP2 SCEL SDC1 SKP1 SLC2A1 SOX9 SPDEF STC2 UCHL3 VEGFA VTN

Column: ijbms-29-7-1052-s001.pdf-2-AJUBA
Genes (33): ACTN4 ADAM10 AKT1 ARRB1 ART1 CCNG2 CUL4A DCLK1 EXOC4 FBXO11 FOXK2 GLS2 IGF1R IL17RD KDM6B KRAS LATS1 MAP3K7 MCL1 NOTCH2 PHLDA1 PIK3R1 PRKAA1 RB1 RDX ROCK2 SKIL SMAD4 SOX5 SPRY2 TET1 VHL YAP1

Column: ijbms-29-7-1052-s001.pdf-2-STAT5A
Genes (33): AMHR2 ASCL1 CCL21 CCL25 CTSL CXCL9 DYRK2 EGF ELL3 EPHB2 ESR2 ETS1 FLOT2 HAVCR2 HINT2 IDH1 IL6 IRF8 KLF4 LEF1 LGALS3 LIF MSN PLAC8 PPARG PSTPIP1 RHOB RORC SEMA7A STK26 TLN1 TLR4 ZFP36

Column: ijbms-29-7-1052-s001.pdf-2-KCNH1
Genes (33): ANXA5 BSG CCNA2 CDK5 CIP2A CTNNB1 EIF5A2 ELSPBP1 EML4 ESRRA ETV4 FASN FBXO45 FSHR G3BP1 GJB1 HDAC8 HSPA4 IGSF8 MMP14 NCSTN NUBPL PARP1 PBXIP1 PCBP1 PRKCI PROKR1 SENP2 SKP2 TERT TP53BP2 TRIM11 TYMS

Column: ijbms-29-7-1052-s001.pdf-2-RUNX2
Genes (33): ANXA1 BMP2 BMP4 CD36 CYP1B1 DAB2IP EFNB2 FGF2 FOXP2 FST GIPC2 GOLM1 HIP1 HOXD9 KDR KL LAMA5 LOXL2 MGAT3 MICAL2 MMP13 MTUS1 MYCN NES NREP NUMB POSTN SERPINF1 SIX1 STK33 TBX3 TFCP2 WASF3

Column: ijbms-29-7-1052-s001.pdf-2-BAG3
Genes (33): AQP3 AQP5 BRMS1 CBR1 CDX2 CLDN1 CYB5R1 ETS2 F11R FOXQ1 GJB2 HDAC3 HK2 HPGD HRAS KIT KLK6 KRT19 LMNA LRG1 MAPK7 MST1R NDRG2 NFIL3 PDCD6IP S100A9 S100P SCUBE2 SFTPC SHH VANGL1 VSNL1 WNT3A

Column: ijbms-29-7-1052-s001.pdf-3-CTBP1
Genes (27): AKTIP APBB1 BCL2 BMI1 BTRC CRK GOLGA2 IRS1 KIF5B KLF17 LIMS1 MAP2K1 POGLUT1 PPM1D PRKCE PTK2 RBFOX3 RPL22L1 SEMA4C SIN3A SMAD3 TSC1 VWCE YWHAZ ZEB2 ZNF143 ZNF217

Column: ijbms-29-7-1052-s001.pdf-3-IGFBP7
Genes (27): ALDH1A1 ANGPTL4 BATF2 BCL2L1 BRD7 CCNDBP1 CD14 CEBPB CSF2 CXCL5 CXCL8 FBP1 FRAT1 GREM1 ILK JUNB LGALS9 MICALL2 MLLT3 PTEN SERPINI1 SPZ1 STAT3 STIM1 TGFBR2 TP53INP1 VCP

Column: ijbms-29-7-1052-s001.pdf-3-AGTR1
Genes (27): ADAM12 BMP6 CRIM1 EDNRA ERG FOXO1 FZD7 GPC3 GSN HMGA2 HOXB13 IGFBP3 MARVELD1 NOTCH1 NTRK2 PRKCA RHOC RUNX1 SCUBE3 SETD7 SFRP2 SIM2 SPOCK1 TIAM1 TPBG ZEB1 ZYX

Column: ijbms-29-7-1052-s001.pdf-3-MMP1
Genes (13): CD24 CFTR CTNND1 DDR1 HOXA10 MUC2 OCLN S100A2 S100A6 SERPINB4 SPRR2A TRIM16 TWIST2

Column: ijbms-29-7-1052-s001.pdf-4-EGFL7
Genes (46): AGER ARHGEF12 BOP1 CDK3 CLK2 CSPG4 DAPK1 EXOC7 FLNA FOXO4 FSCN2 GH1 HDAC2 HMGB1 HSF1 IKBKG IMP3 IRS2 JAG2 KMT5A LEFTY1 LGR4 MAP3K3 MCRIP1 MDM4 MTA1 MTOR NANOGP8 NF1 NPPA NR2C2 PEAK1 PEG10 PTP4A3 PTPN11 RACK1 RELA SCRIB SIAH1 SRC SUZ12 TBL1XR1 TEAD1 TET3 TRIM33 ZBTB33

Column: ijbms-29-7-1052-s001.pdf-4-CCL19
Genes (39): ANG ASCL2 C5AR1 CAMK1D CCL18 CCL3 CCL5 CCR9 CEBPA ERN1 FUT4 GLRX HPSE IL27 IRGM ISG15 JUN LYN MACC1 MUC16 MYD88 PDCD1 PTP4A2 RAB43 RHOG S100A4 SATB1 SEMA4A SOCS3 SP1 SPHK1 STAT5B TBK1 TGM2 TNF TNFSF12 TNFSF15 TXNIP UCP2

Column: ijbms-29-7-1052-s001.pdf-4-SHC1
Genes (46): ACTG2 AFAP1L2 ALK ANPEP AR AXIN2 AXL BDNF CAVIN1 CD151 CDH2 CERS6 CMTM8 COL8A2 CTHRC1 CYP7B1 DDR2 EIF2AK3 F2RL2 FOXC2 FSTL1 HAS2 HIC1 HOXB9 HS6ST2 HSPB2 ITGA2 ITGA5 KRT8 LEP NKX6-1 PBX3 PCSK1 PDGFD PRKAA2 PRRX2 PTX3 ROR2 SDC2 SEMA3E SOX17 SPRY1 TBX20 TGFA TNXB YWHAG

Column: ijbms-29-7-1052-s001.pdf-5-MAGED1
Genes (13): AFAP1L2 AR AXIN2 AXL CMTM8 HSPB2 PBX3 PRRX2 ROR2 SDC2 SEMA3E TNXB YWHAG
